Gene lists read by software from the paper's tables and supplementary files (Rummagene). Names were converted to human gene symbols, whatever the organism studied; row order is not kept.

Genes (8): RBFOX1 RBM20 RBFOX2 YTHDC1 RBM24 RBPMS2 RBPMS IGF2BP2
Column: jcdd-11-00088.nxml-Table_1-RBPs

Paper: PMC10971380
